Paper: PMC3073923
Source: Rummagene, which extracts columns of genes from supplementary tables. Genes are given as human symbols even where the study used another organism, and not in the table's order.

Column: 1471-2164-12-162-S4.XLS-PlateLayout-Gene_Symbol; 1471-2164-12-162-S4.XLS-RawDataMatrix-Gene_Symbol; 1471-2164-12-162-S4.XLS-ScoredData-Gene_Symbol
Caption: random order printed individual siRNA samples were used to transfect each cell type for **4**  Additional file 4Supplemental data 1. Results summary table listing the CSMA results of the functional analysis of the GPCR targeting siRNAs  Click here for file
Genes (467): ACKR3, ACKR5, ADCYAP1R1, ADGRA1, ADGRA2, ADGRA3, ADGRB1, ADGRB2, ADGRB3, ADGRD1, ADGRD2, ADGRE1, ADGRE2, ADGRE3, ADGRF1, ADGRF3, ADGRF4, ADGRF5, ADGRG1, ADGRG2, ADGRG3, ADGRG4, ADGRG5, ADGRG6, ADGRG7, ADGRL1, ADGRL2, ADGRL3, ADGRL4, ADGRV1, ADORA1, ADORA2A, ADORA2B, ADORA3, ADRA1A, ADRA1B, ADRA1D, ADRA2A, ADRA2B, ADRA2C, ADRB1, ADRB2, ADRB3, AGTR1, AGTR2, APLNR, AVPR1A, AVPR1B, AVPR2, BDKRB1, BDKRB2, BRS3, C3AR1, C5AR1, C5AR2, CALCR, CALCRL, CASR, CCKAR, CCKBR, CCR1, CCR10, CCR2, CCR3, CCR4, CCR5, CCR6, CCR7, CCR8, CCR9, CCRL2, CELSR1, CELSR2, CELSR3, CHRM1, CHRM2, CHRM3, CHRM4, CHRM5, CMKLR1, CMKLR2, CNR1, CNR2, CRHR1, CRHR2, CRY1, CX3CR1, CXCR2, CXCR3, CXCR4, CXCR5, CXCR6, CYSLTR1, CYSLTR2, DRD1, DRD2, DRD3, DRD4, DRD5, EDNRA, EDNRB, ESYT1, F2R, F2RL1, F2RL2, F2RL3, FFAR1, FFAR2, FFAR3, FFAR4, FPR1, FPR2, FPR3, FSHR, FZD1, FZD10, FZD2, FZD3, FZD4, FZD5, FZD6, FZD7, FZD8, FZD9, GABBR1, GABBR2, GALR1, GALR2, GALR3, GCGR, GHRHR, GHSR, GIPR, GLP1R, GLP2R, GNGT1, GNRHR, GPBAR1, GPER1, GPR101, GPR107, GPR108, GPR119, GPR12, GPR132, GPR135, GPR137B, GPR139, GPR141, GPR142, GPR143, GPR146, GPR148, GPR149, GPR15, GPR150, GPR151, GPR152, GPR153, GPR155, GPR156, GPR157, GPR158, GPR160, GPR161, GPR162, GPR17, GPR171, GPR173, GPR174, GPR179, GPR18, GPR183, GPR19, GPR20, GPR21, GPR22, GPR25, GPR26, GPR27, GPR3, GPR31, GPR32, GPR34, GPR35, GPR37, GPR37L1, GPR39, GPR4, GPR42, GPR45, GPR50, GPR52, GPR55, GPR6, GPR61, GPR62, GPR63, GPR65, GPR68, GPR75, GPR78, GPR82, GPR83, GPR84, GPR85, GPR87, GPR88, GPRC5A, GPRC5B, GPRC5C, GPRC5D, GPRC6A, GRM1, GRM2, GRM3, GRM4, GRM5, GRM6, GRM7, GRM8, GRPR, HCAR1, HCAR2, HCAR3, HCRT, HCRTR1, HCRTR2, HRH1, HRH2, HRH3, HRH4, HTR1A, HTR1B, HTR1D, HTR1E, HTR1F, HTR2A, HTR2B, HTR2C, HTR3A, HTR3B, HTR4, HTR5A, HTR6, HTR7, KISS1R, LANCL1, LGR4, LGR5, LGR6, LHCGR, LPAR2, LPAR3, LPAR4, LPAR5, LPAR6, LTB4R, LTB4R2, MAS1, MAS1L, MC1R, MC2R, MC3R, MC4R, MC5R, MCHR1, MCHR2, MLNR, MRGPRF, MRGPRX1, MRGPRX2, MRGPRX3, MRGPRX4, MTNR1A, MTNR1B, NMBR, NMUR1, NMUR2, NPBWR1, NPBWR2, NPFFR1, NPFFR2, NPR1, NPR2, NPR3, NPSR1, NPVF, NPY, NPY1R, NPY2R, NPY5R, NTSR1, NTSR2, OPN1LW, OPN1MW, OPN1SW, OPN3, OPN4, OPN5, OPRD1, OPRK1, OPRL1, OPRM1, OR10A2, OR10A4, OR10A5, OR10AD1, OR10H1, OR10H2, OR10H3, OR10J1, OR10R2, OR11A1, OR12D2, OR12D3, OR1A1, OR1A2, OR1D2, OR1D4, OR1E1, OR1E2, OR1F1, OR1G1, OR1J4, OR2A4, OR2B11, OR2B2, OR2C1, OR2C3, OR2D2, OR2F1, OR2H1, OR2H2, OR2J2, OR2L13, OR2L3, OR2M4, OR2S2, OR2T8, OR2W1, OR2W3, OR3A1, OR3A2, OR3A3, OR4C11, OR4C3, OR4C6, OR4D1, OR4D2, OR4N4, OR51B2, OR51B4, OR51E1, OR51E2, OR52A1, OR52B4, OR52H1, OR56B1, OR56B4, OR5I1, OR5L2, OR5P2, OR5P3, OR5V1, OR6A2, OR6B2, OR6B3, OR7A17, OR7A5, OR7C2, OR7D2, OR7D4, OR8B8, OR8D1, OR8D2, OR8G5, OR8U1, OXER1, OXGR1, OXTR, P2RY1, P2RY10, P2RY11, P2RY12, P2RY13, P2RY14, P2RY2, P2RY4, P2RY6, P2RY8, PAQR7, PAQR8, PRLHR, PROKR1, PROKR2, PTAFR, PTGDR, PTGDR2, PTGER1, PTGER2, PTGER3, PTGER4, PTGFR, PTGIR, PTH1R, PTH2R, QRFPR, RGR, RHO, ROM1, RRH, RXFP1, RXFP2, RXFP3, S1PR2, S1PR3, S1PR4, S1PR5, SAA2, SCTR, SLC52A1, SLC52A2, SMO, SSR1, SSR2, SSTR1, SSTR2, SSTR3, SSTR4, SSTR5, SUCNR1, TAAR1, TAAR2, TAAR6, TAAR8, TAAR9, TACR1, TACR2, TACR3, TAS1R1, TAS1R2, TAS2R1, TAS2R16, TAS2R3, TAS2R38, TAS2R4, TAS2R5, TAS2R60, TAS2R9, TBXA2R, TM7SF3, TMEM11, TMIGD3, TPRA1, TRHR, TSHR, UTS2R, VIPR1, VIPR2, VN1R1, VN1R2, VN1R3, VN1R4, VN1R5, XCR1, XPR1

Column: 1471-2164-12-162-S6.XLS-Additional_file_6-Gene_name
Caption: tissue samples from other major anatomical tissue types. Here, seven genes; OPRK1, OR51E1, OR51E2, GPR1**6**  Additional file 6Supplemental data 2. Table listing the transcriptomics analysis results of the analysed genes in the Genesapiens transcriptomics database. Genes represented with a minimum of 10 analyzed healthy and cancer tissue samples were included  Click here for file
Genes (370): ACKR5, ADCYAP1R1, ADGRA1, ADGRA2, ADGRA3, ADGRB1, ADGRB2, ADGRB3, ADGRD1, ADGRE1, ADGRE2, ADGRE3, ADGRF1, ADGRF3, ADGRF4, ADGRF5, ADGRG1, ADGRG2, ADGRG3, ADGRG4, ADGRG5, ADGRG6, ADGRG7, ADGRL1, ADGRL2, ADGRL3, ADGRL4, ADORA1, ADORA2A, ADORA2B, ADORA3, ADRA1A, ADRA1B, ADRA1D, ADRA2A, ADRA2C, ADRB1, ADRB2, ADRB3, AGTR1, AGTR2, APLNR, AVPR1A, AVPR1B, AVPR2, BDKRB1, BDKRB2, BRS3, C3AR1, C5AR2, CALCR, CALCRL, CASR, CCKAR, CCKBR, CCR1, CCR10, CCR2, CCR3, CCR4, CCR5, CCR7, CCR8, CCR9, CCRL2, CELSR1, CELSR2, CELSR3, CHRM1, CHRM2, CHRM3, CHRM4, CHRM5, CMKLR1, CMKLR2, CNR1, CNR2, CRHR1, CRHR2, CRY1, CX3CR1, CXCR2, CXCR3, CXCR4, CXCR5, CXCR6, CYSLTR1, CYSLTR2, DRD1, DRD2, DRD3, DRD4, DRD5, EDNRA, EDNRB, F2R, F2RL1, F2RL2, F2RL3, FFAR4, FPR1, FPR2, FPR3, FSHR, FZD1, FZD10, FZD2, FZD3, FZD4, FZD5, FZD6, FZD7, FZD8, FZD9, GALR1, GALR2, GALR3, GHRHR, GHSR, GIPR, GLP1R, GLP2R, GNGT1, GNRHR, GPBAR1, GPER1, GPR101, GPR107, GPR12, GPR132, GPR135, GPR143, GPR146, GPR15, GPR153, GPR155, GPR156, GPR157, GPR158, GPR160, GPR161, GPR17, GPR171, GPR173, GPR174, GPR18, GPR183, GPR19, GPR20, GPR21, GPR22, GPR25, GPR26, GPR27, GPR3, GPR31, GPR32, GPR34, GPR35, GPR37, GPR37L1, GPR39, GPR4, GPR45, GPR50, GPR52, GPR55, GPR6, GPR61, GPR62, GPR63, GPR65, GPR68, GPR75, GPR78, GPR82, GPR83, GPR84, GPR85, GPR87, GPR88, GPRC5B, GPRC5C, GPRC5D, GPRC6A, GRM1, GRM2, GRM3, GRM4, GRM5, GRM6, GRM7, GRM8, GRPR, HCAR1, HCRT, HCRTR1, HCRTR2, HRH1, HRH2, HRH3, HRH4, HTR1A, HTR1B, HTR1D, HTR1E, HTR1F, HTR2A, HTR2B, HTR2C, HTR3A, HTR3B, HTR4, HTR5A, HTR6, HTR7, LANCL1, LGR4, LGR5, LGR6, LPAR2, LPAR3, LPAR4, LPAR5, LPAR6, MAS1, MAS1L, MC2R, MC3R, MC4R, MC5R, MLNR, MTNR1A, MTNR1B, NMBR, NMUR1, NMUR2, NPR1, NPR2, NPR3, NPY, NPY1R, NPY2R, NPY5R, NTSR1, NTSR2, OPN1SW, OPN3, OPN4, OPN5, OPRD1, OPRK1, OPRL1, OPRM1, OR10A4, OR10A5, OR10H1, OR10H2, OR10H3, OR10J1, OR12D2, OR12D3, OR1A1, OR1A2, OR1D2, OR1E1, OR1F1, OR1G1, OR2A4, OR2B2, OR2C1, OR2C3, OR2H1, OR2H2, OR2J2, OR2L13, OR2M4, OR2S2, OR2W1, OR3A1, OR3A2, OR3A3, OR4D2, OR4N4, OR51B2, OR51B4, OR51E1, OR51E2, OR52A1, OR5I1, OR5L2, OR5P2, OR5P3, OR5V1, OR6A2, OR7A17, OR7C2, OR8B8, OR8D1, OR8D2, OR8G5, OXER1, OXGR1, OXTR, P2RY1, P2RY10, P2RY11, P2RY12, P2RY13, P2RY14, P2RY2, P2RY4, P2RY6, P2RY8, PTAFR, PTGDR, PTGDR2, PTGER1, PTGER2, PTGER3, PTGER4, PTGFR, PTGIR, PTH1R, PTH2R, QRFPR, RGR, RHO, ROM1, RRH, S1PR2, S1PR4, S1PR5, SCTR, SLC52A1, SLC52A2, SMO, SSR1, SSR2, SSTR1, SSTR2, SSTR3, SSTR4, SSTR5, SUCNR1, TACR1, TACR2, TACR3, TAS1R1, TAS1R2, TAS2R1, TAS2R16, TAS2R3, TAS2R38, TAS2R4, TAS2R5, TAS2R9, TBXA2R, TM7SF3, TPRA1, TRHR, TSHR, UTS2R, VIPR1, VIPR2, VN1R1, VN1R2, VN1R5, XCR1, XPR1
